Paper: PMC2268914
Source: Rummagene, which extracts columns of genes from supplementary tables. Genes are given as human symbols even where the study used another organism, and not in the table's order.

Column: 1471-2172-9-3.nxml--Gene
Caption: Table **3**  Description and analysis of SNPs found in CVID patientsBCMAAPRILIL10IL10RAIL21IL21R
Genes (5): IL10RA, IL21, IL10, TNFRSF17, IL21R
